Paper: PMC2751827
Gene lists read by software from the paper's tables and supplementary files (Rummagene). Names were converted to human gene symbols, whatever the organism studied; row order is not kept.

Column: ppat.1000616.s006.xls-Supporting_Table_S2-Unnamed_1
Caption: 165 genes most significantly altered in response to DLL4 are considered, (Figure S4C and **Table S2**)  List of the most significantly altered genes in LEC receiving DLL4 signals relative to pSIN. Gene order corresponds to the probes illustrated in Figure S4C. Highlights correspond to genes upregulated (yellow) and down-regulated (pink). M is the difference in mean expression DLL4-pSIN; the t and P values were calculated using limma.(0.04 MB XLS)  Click here for additional data file
Genes (137): ADA, AIF1L, ANTXR1, ARFGEF3, ARHGAP18, ARHGAP32, ARHGEF9, ATXN1, B3GNT7, C1orf21, CA2, CABLES1, CASP4, CDC6, CDCP1, CENPW, CHEK1, CTPS1, CTSD, CXCL16, DDR1, DISC1, DLG1, DNAJC9, EDNRB, EMILIN2, ENTREP1, ETS1, FAM24B, FBN1, FEN1, FRMD3, GAL, GALNT15, GAS1, GDF3, GINS1, GJA4, GRB14, GUCY1A1, HDDC2, HECW2, HELLS, HES1, HEY1, HMCN1, HSPE1, IFIT5, IL1R1, IL23A, ITGA11, ITGB3, KLF4, LAMP5, LAYN, LDLRAD4, LFNG, LIMCH1, LMCD1, LRATD1, LRRC17, LYVE1, MAD2L1, MAF, MAP3K1, MASP1, MATN2, MCM10, MPP7, MT1E, MT1X, NAGS, NANOG, NCAPH, NIP7, NPR1, NR2F2, NRG1, NRP1, NRP2, NSUN5, NUFIP1, NUP35, OIP5, OLFML2A, PAPLN, PARD6G, PARPBP, PBX1, PCDHB7, PCSK5, PDSS1, PFAS, PGM1, PLCE1, PLEKHA2, PM20D2, PTGER4, PTGFRN, PTPRS, RAPGEF5, RASSF10, RET, SAT1, SCD, SCN3B, SELENOP, SETBP1, SGSM1, SHC2, SIPA1L2, SLC22A4, SLC2A10, SLC2A3, SLC38A5, SLC44A5, SLC46A3, SLC7A11, SOCS3, SORD, STAMBPL1, STC1, STRIP2, STX3, STXBP6, SYNPO, TACSTD2, TANC2, TIPIN, TMTC1, TNFRSF11A, TNFSF4, TSR1, UAP1, UBASH3B, VANGL1, ZFP36L2

Column: ppat.1000616.s005.xls-Supporting_Table_S1-Unnamed_1
Caption: genes in the receiving cells as a consequence of exposure to DLL4 or JAG1 (**Table S1**)  List of the most significantly altered genes in LEC receiving DLL4 or JAG1 signals relative to pSIN. Stringent selection of genes altered in Receiving LEC using normal p value adjustment (q<0.05).(0.07 MB XLS)  Click here for additional data file
Genes (232): ABCG2, ADA, AIF1L, ANGPTL4, ANTXR1, AOX1, APOLD1, ARFGEF3, ARHGAP18, ARHGAP22, ARHGAP32, ARHGEF9, ARK2N, ARL4C, ARRDC4, ASNS, ASPM, ATP13A3, ATXN1, AURKA, B3GNT7, BAG2, BCL2A1, BGN, BUB1B, C17orf67, C1orf21, CA2, CABLES1, CASP4, CCL20, CCNF, CD38, CDC6, CDCP1, CDKN1C, CENPW, CHEK1, COL8A1, CTPS1, CTSD, CXCL16, CYGB, DDR1, DDX18, DHX36, DISC1, DKK1, DKK3, DLG1, DNAJC13, DNAJC9, EDNRB, EHD3, EMILIN2, ENTREP1, ERCC6L2, ETS1, FAM24B, FBN1, FEN1, FGFR3, FRMD3, GAL, GALNT15, GAS1, GDF3, GINS1, GJA4, GLIPR1, GPC1, GPIHBP1, GPR160, GRB14, GTPBP4, GTSE1, GUCY1A1, GUCY1B1, HDAC9, HDDC2, HECW2, HELLS, HES1, HEY1, HLX, HMCN1, HMGA2, HPDL, HSPE1, IFIT2, IFIT5, IGF2, IL1R1, IL23A, IL33, INCENP, INHBA, INHBB, INSR, ITGA11, ITGB3, KCNAB1, KLF4, KNL1, LAMP5, LARP4, LAYN, LDLRAD4, LFNG, LIMCH1, LMCD1, LRATD1, LRRC17, LYVE1, MAD2L1, MAF, MAFB, MAMDC2, MAP3K1, MASP1, MATN2, MCM10, MEGF6, MELK, MN1, MPP7, MRPL1, MT1E, MT1M, MT1X, NAGS, NANOG, NCAPH, NEUROD1, NF2, NIP7, NIPBL, NPR1, NR2F2, NRG1, NRG3, NRP1, NRP2, NSUN5, NUFIP1, NUP35, OIP5, OLFML2A, P3H2, PAK1IP1, PAPLN, PARD6G, PARPBP, PBX1, PCDHB7, PCSK5, PDE1A, PDK4, PDSS1, PDZD2, PFAS, PGM1, PLAUR, PLCE1, PLEKHA2, PM20D2, PTGER4, PTGFRN, PTPRS, RADIL, RAPGEF5, RASSF10, RBM34, RET, RGS2, RND1, RPF2, RTP4, SAT1, SCD, SCN3B, SDC1, SELENOP, SELP, SERPINB2, SETBP1, SGSM1, SHC2, SIPA1L2, SKA1, SLC12A2, SLC16A7, SLC1A4, SLC20A1, SLC22A4, SLC2A10, SLC2A3, SLC38A5, SLC44A5, SLC45A4, SLC46A3, SLC7A11, SLCO2A1, SOCS3, SORD, SPSB1, STAMBPL1, STC1, STRIP2, STX3, STXBP6, SYNPO, TACSTD2, TANC2, TFAP2A, TIPIN, TMEM47, TMTC1, TNFRSF11A, TNFRSF6B, TNFSF4, TOP1, TRIP13, TSR1, TXNIP, UAP1, UBASH3B, UGGT2, USP12, VANGL1, ZFP36L2, ZNF83
